Paper: PMC13583942
Source: Rummagene, which extracts columns of genes from supplementary tables. Genes are given as human symbols even where the study used another organism, and not in the table's order.

Column: BLOODA_ADV-2026-020633-mmc1.pdf-4-Gene
Genes (14): BCOR CBL DNMT3A GATA2 JAK2 KMT2D NRAS SETBP1 SF3B1 SH2B3 TP53 U2AF1 WT1 ZRSR2

Column: BLOODA_ADV-2026-020633-mmc1.pdf-5-DNMT3A
Genes (11): ASXL1 CSF3R CSNK1A1 DNMT3A JAK2 NF1 PPM1D RUNX1 SF3B1 TET2 TP53

Column: BLOODA_ADV-2026-020633-mmc1.pdf-6-TET2
Genes (15): ASXL1 CBL CEBPA DNMT3A FLT3 GATA2 JAK2 KRAS NRAS PPM1D SETBP1 SF3B1 TET2 TP53 U2AF1

Column: BLOODA_ADV-2026-020633-mmc1.pdf-7-IRF1
Genes (11): ASXL1 ATM CSNK1A1 DNMT3A ETV6 JAK2 PPM1D PRPF8 SF3B1 TET2 TP53

Column: BLOODA_ADV-2026-020633-mmc1.pdf-8-TET2
Genes (14): ASXL1 CSNK1A1 DNMT3A GNB1 IDH1 JAK2 KIT KRAS SF3B1 SRSF2 STAG2 TET2 TP53 ZRSR2

Column: BLOODA_ADV-2026-020633-mmc1.pdf-9-ETV6
Genes (12): ASXL1 CBL DNMT3A EZH2 IDH1 JAK2 RUNX1 SETBP1 SF3B1 SH2B3 TET2 TP53

Column: BLOODA_ADV-2026-020633-mmc1.pdf-10-SF3B1
Genes (9): ASXL1 CSNK1A1 CUX1 DNMT3A EZH2 RUNX1 SF3B1 TET2 TP53

Column: BLOODA_ADV-2026-020633-mmc1.pdf-11-DNMT3A
Genes (17): ASXL1 BCORL1 CBL CHEK2 CSNK1A1 DNMT3A ETNK1 EZH2 FOXO1 JAK2 MPL PPM1D PRPF8 SF3B1 SH2B3 TP53 ZRSR2

Column: BLOODA_ADV-2026-020633-mmc1.pdf-12-TET2
Genes (12): ASXL1 ASXL2 CALR CBL CSNK1A1 DNMT3A JAK2 LRP1B SF3B1 TET2 TP53 U2AF1

Column: BLOODA_ADV-2026-020633-mmc1.pdf-13-NF1
Genes (12): ASXL1 CSNK1A1 DNMT3A EZH2 JAK2 PPM1D PTPN11 RUNX1 SF3B1 TET2 TP53 U2AF1

Column: BLOODA_ADV-2026-020633-mmc1.pdf-14-STAG2
Genes (13): ATM CALR CBL CSNK1A1 CUX1 DNMT3A EZH2 JAK2 PHF6 RAD21 SF3B1 TET2 TP53

Column: BLOODA_ADV-2026-020633-mmc1.pdf-15-SF3B1
Genes (11): ASXL1 BCOR CSNK1A1 DNMT3A NRAS PPM1D SF3B1 STAG2 TET2 TP53 U2AF1

Column: BLOODA_ADV-2026-020633-mmc1.pdf-16-SH2B3
Genes (14): ASXL1 ATM DDX41 DNMT3A EZH2 IDH1 IDH2 JAK2 PPM1D RAD21 SF3B1 SRSF2 TET2 U2AF1

Column: BLOODA_ADV-2026-020633-mmc1.pdf-17-TP53
Genes (10): ASXL1 CSNK1A1 DNMT3A JAK2 PRPF8 SF3B1 SRSF2 STAG2 TET2 TP53

Column: BLOODA_ADV-2026-020633-mmc1.pdf-18-SF3B1
Genes (11): ASXL1 CSNK1A1 DHX29 DNMT3A SF3B1 SRSF2 STAG2 TET2 TP53 U2AF1 ZRSR2

Column: BLOODA_ADV-2026-020633-mmc1.pdf-19-SF3B1
Genes (16): ASXL1 ASXL2 ATM BCOR CBL CSNK1A1 DNMT3A EP300 GNAS JAK2 PTPN11 RUNX1 SETBP1 SF3B1 TET2 TP53

Column: BLOODA_ADV-2026-020633-mmc1.pdf-20-CSNK1A1
Genes (15): ASXL1 CBL CSF3R CUX1 DNMT3A EZH2 IDH1 NRAS RUNX1 SF3B1 SRSF2 STAG2 TET2 TP53 U2AF1

Column: BLOODA_ADV-2026-020633-mmc1.pdf-21-DNMT3A
Genes (16): ASXL1 ATM ATRX CSNK1A1 DNMT3A EZH2 GATA2 IDH2 JAK2 JARID2 PRPF8 RAD21 RUNX1 SF3B1 TET2 TP53

Column: BLOODA_ADV-2026-020633-mmc1.pdf-22-TP53
Genes (16): ASXL1 BCOR CSNK1A1 CUX1 DNMT3A IDH2 IRF1 JAK2 PRPF8 PTEN PTPN11 SF3B1 STAG2 TET2 TP53 U2AF1

Column: BLOODA_ADV-2026-020633-mmc1.pdf-23-TET2
Genes (13): ASXL1 ASXL2 DNMT3A EZH2 KRAS NRAS PRPF8 RAD21 RUNX1 SF3B1 SRSF2 TET2 TP53

Column: BLOODA_ADV-2026-020633-mmc1.pdf-24-TET2
Genes (12): ASXL1 DNMT3A ETNK1 ETV6 JAK2 NF1 NRAS RUNX1 SF3B1 SMC3 TET2 TP53

Column: BLOODA_ADV-2026-020633-mmc1.pdf-25-DNMT3A
Genes (14): ASXL1 BCOR CBL CUX1 DNMT3A ETV6 EZH2 JAK2 RUNX1 SETBP1 SF3B1 TET2 TP53 U2AF1

Column: BLOODA_ADV-2026-020633-mmc1.pdf-26-NRAS
Genes (13): ASXL1 DNMT3A EZH2 FLT3 JAK2 KDM6A RUNX1 SF3B1 SRSF2 TET2 TP53 U2AF1 ZRSR2

Column: BLOODA_ADV-2026-020633-mmc1.pdf-27-Unnamed_0
Genes (13): ASXL1 CHEK2 CSF3R DNMT3A EZH2 IDH2 JAK2 NF1 PPM1D SF3B1 SRSF2 TET2 TP53

Column: BLOODA_ADV-2026-020633-mmc1.pdf-28-SF3B1
Genes (9): ASXL1 CBL DNMT3A IDH1 JAK2 SETBP1 SF3B1 TET2 TP53
